Source: Rummagene, which extracts columns of genes from supplementary tables. Genes are given as human symbols even where the study used another organism, and not in the table's order.

Genes (7): C12orf57, C2, C3, C7, PLAC8, SUPT20H, TBL1XR1
Column: 1677-5538-ibju-41-4-0642.nxml--Gel_Slice
Caption: in Group 1 and 21 proteins presented only in Group 2 (Tables 2 and **3**)  Proteins identified in pool of patients with non-tumor tissue (Group 2)C1C2C3C7C8C10C11;13; 15; 16C13C15C16C17C19C21

Paper: PMC4756991
